Paper: PMC4424390
Gene lists read by software from the paper's tables and supplementary files (Rummagene). Names were converted to human gene symbols, whatever the organism studied; row order is not kept.

Column: s40169-014-0036-z-S1.docx-0-Cell_type
Caption: more detailed description of the experimental procedure can be found in the Additional file **1**  Additional file 1:Supplementary material  Click here for file
Genes (5): PTPRC, CD19, FUT4, CD8A, CD4

Column: s40169-014-0036-z-S2.xlsx-Apoptosis-Symbol
Caption: annotation (http://brainarray.mbni.med.umich.edu/Brainarray/Database/CustomCDF/genomic_curated_CDF.asp). Cell type-specific gene signatures included those genes with a signal intensity of **2**  Additional file 2:Supplementary table  Click here for file
Genes (367): TSC22D3, PLAGL2, RIPK1, PPP2CA, IGF1R, SAP30BP, TP73, NLRP12, TNFRSF21, CDKN1A, MCL1, PTH, PDCD6, NRG2, GSTP1, SEMA4D, BIRC3, ERCC3, TP63, PPP1R13B, PRKCA, S100B, PDCD5, BCL2A1, TPT1, UTP11, IL1A, NOX5, IFI6, CIDEC, CASP6, IL19, SH3GLB1, ACVR1B, TRAF3, TIAL1, RARG, CUL4A, DAPK2, COL4A3, FASLG, CD2, LTA, TRAF7, DPF2, NUPR1, SOCS2, NLRC4, STAT5B, LTBR, LALBA, JMY, HDAC1, PLG, RTN4, DAD1, CASP5, TRIAP1, IL2, FADD, PYCARD, NOTCH2, RPS3A, FAIM, TAX1BP1, NLRP2, HSPE1, HSPB1, SFN, PIM2, ERN2, BCL3, CUL5, STK17A, CEBPG, HIPK2, SERPINB9, SPHK1, AVEN, NOD1, IFNG, NFKB1, PMAIP1, FOXO1, NAIP, PROK2, RNF7, BAX, MADD, PML, TNFAIP3, COP1, EDAR, ERCC2, HSPA9, SPN, ERN1, TNFRSF10A, PIDD1, TIMP3, DAXX, BIRC7, CIDEB, BNIP2, STAMBP, FASTK, DAP3, ATF5, BDNF, HTATIP2, HDAC3, AZU1, CASP2, MTCH1, SSTR3, NFKB2, XIAP, CD40LG, VHL, MSH6, CARD18, BRAF, DDAH2, FOXO3, BABAM2, SON, TRAF6, IFT57, CCL2, IL10, BCL2, CIDEA, CASP7, PRKCE, AIFM2, PEA15, GLO1, CD38, CUL3, BCL2L1, LAMTOR5, API5, CYCS, IFNA2, TIA1, RELA, MBD4, SPP1, TESMIN, TRAF5, PROP1, BCL2L2, CASP10, BFAR, GPX1, GDNF, IKBIP, MAP3K20, BCL6, TNF, NLRP1, MYC, DDIT3, TBK1, CD70, IL31RA, TNFRSF8, TNFSF18, PPP2R1B, IFI16, ERC1, ANXA4, DAPK1, TNFRSF10D, BAK1, DBP, SERPINB2, PSEN1, MAPK1, TNFRSF9, TP53BP2, MALT1, BAG3, BRCA1, RUNX3, INHBA, BTK, VCP, BAD, DCC, EEF1A2, MAP3K5, TBX5, HRK, NGFR, ABL1, INHA, TNFRSF6B, DDX20, BNIP3L, STK17B, HSPA1B, F2R, DAPK3, CARD6, AATF, BBC3, TNFSF14, DEDD2, BECN1, MX1, PRLR, BCLAF1, PRODH, CFL1, BOK, POU4F1, CD40, TRAF2, TP53I3, DYRK2, TNFRSF10B, TPD52L1, NDUFS3, STAT1, PRKRA, SART1, PAX7, CASP4, BIRC5, SST, HTT, BIK, MAP3K10, BAG1, IKBKG, AKT1, NME5, SOCS3, APOE, TNFRSF1A, CRYAA, PCBP4, EI24, NKX3-2, PIK3CA, ZC3HC1, DAP, CD5, BCL2L10, MYO18A, DHCR24, CARD10, CASP8, DIABLO, PAK5, YWHAZ, TLR2, CFDP1, CARD11, MAPK8IP2, TNFAIP8, SERINC3, FAS, AIFM1, MPO, CFLAR, LGALS1, TNFRSF19, RASA1, MOAP1, CEBPB, PRUNE2, CASP9, VEGFA, CUL2, BAG4, TP53, FEM1B, PLEKHF1, TBX3, NOL3, PRDX2, EIF2AK3, HMGB1, PRKAA1, CARD9, CBX4, TNFRSF1B, BCL10, NME3, NOD2, FOXL2, MRTFA, PRKCZ, CASP3, LTB, BNIP3, SFRP1, CD27, STAT5A, BID, TNFRSF18, GRM4, ALOX15B, SMNDC1, CRADD, NPM1, F2, HSP90B1, NTF3, IFNB1, POGK, BIRC2, TNFSF8, CASP1, LCK, PPP2R1A, APAF1, MAPK8, GFRAL, HIPK3, OPA1, AIFM3, ANXA1, TNFSF10, PTEN, BCL2L11, CASP8AP2, HIP1, CD28, PIK3R2, NLRP3, ZNF443, TGFB1, CARD14, DEDD, NUDT2, RIPK2, MYBL2, MAL, CASP14, TMX1, TNFSF15, ADORA1, POLB, FAIM2, CRYAB, CHEK2, RIPK3, TRAIP, BIRC6, NDUFA13, IL18, CRIPTO, BNIP1, PLAGL1, BCL2L13, UNC13B, TRADD, EDA, IER3, SIPA1, CUL1, TNFRSF25, SNCA, ALOX12

Column: s40169-014-0036-z-S2.xlsx-Cell_cycle-Symbol
Genes (84): CDKN2B, CCNG1, MDM2, MRE11, HUS1, CDKN3, CDK1, TFDP1, SKP2, MAD2L2, CCNH, CCNF, BCL2, MCM5, MCM2, TFDP2, CDKN2A, CDKN1B, MKI67, CCNE1, CCND1, CDK2, RAD1, CUL1, CDK8, CDC16, CDC34, KPNA2, RAD9A, CUL3, ANAPC2, CDK5RAP1, BIRC5, MCM3, E2F1, AURKB, RBL1, ATR, CHEK2, CDKN1A, CKS1B, CUL2, CHEK1, RBBP8, CASP3, BRCA1, CDK4, CCNB1, CCNA2, MNAT1, CCNB2, CKS2, CCND3, STMN1, CDK7, RAD17, CCNG2, CDC6, BRCA2, CCNC, CDC20, CDK5R1, CDC25C, CCND2, NBN, SERTAD1, CCNT1, MCM4, WEE1, TP53, MAD2L1, ATM, KNTC1, RAD51, CDC25A, AURKA, BCCIP, GTSE1, CDK6, RBL2, ABL1, GADD45A, RB1, E2F4

Column: s40169-014-0036-z-S2.xlsx-Cellular_stress_response-Symbol
Genes (84): SOD1, CRYAA, CCT3, CYP2D6, GPX1, CYP7A1, CLU, HSPB1, HSPA1L, GSTA5, CCT7, DNAJC5, CYP1A1, CES1, HSPA2, CYP17A1, DNAJA3, DNAJA1, HSPB3, HSPB2, CYP1A2, FMO5, CYP11B2, HMOX1, DNAJA4, HSPA8, DNAJC4, GSR, CALR, DNAJC7, SOD3, CCT4, HSPA1A, SERPINH1, CCT5, CYP1B1, HSPA9, CYP4A11, CYP11A1, GSTA1, DNAJB6, DNAJB11, GPX2, CAT, CYP7B1, EPHX2, CRYAB, DNAJB9, HSPA5, TCP1, FMO1, HSPA12A, DNAJC6, HOPX, ST13, CYP2E1, PPID, HSPA4, CYP3A4, CCT8, FMO4, HMOX2, DNAJC9, SOD2, XDH, CYP4B1, DNAJB4, CYP2C19, DNAJB1, GSTM5, DNAJB12, DNAJA2, CANX, CCT2, DNAJC8, CYP2F1, ACADSB, DNAJB5, DNAJB2, HSPE1, BAG1, DNAJC1, HSPD1, CYP2C9

Column: s40169-014-0036-z-S2.xlsx-Hypoxia_signaling_pathway-Symbol
Genes (84): BHLHE40, P4HB, PFKFB3, ALDOC, EGR1, ODC1, CTSA, CCNG2, HIF3A, COPS5, VEGFA, HNF4A, PGF, ERO1A, SERPINE1, ANXA2, ADM, HIF1A, PGK1, MAP3K1, MXI1, DDIT4, HK2, PFKP, EIF4EBP1, TPI1, SLC16A3, PFKL, NCOA1, CA9, NDRG1, EPO, NFKB1, PFKFB4, IER3, TFRC, USF2, SLC2A3, IGFBP3, PIM1, PLAU, MMP9, ENO1, NOS3, LDHA, JMJD6, PER1, ALDOA, FAM162A, ATR, F10, GPI, HIF1AN, BNIP3L, SLC2A1, GBE1, BLM, LGALS3, EGLN1, HMOX1, RBPJ, TXNIP, TP53, RUVBL2, BNIP3, PKM, ARNT, MET, DNAJC5, ANKRD37, VDAC1, EDN1, APEX1, ANGPTL4, GYS1, FOS, P4HA1, PDK1, ADORA2B, LOX, MIF, F3, EGLN2, NAMPT
